Source: Rummagene, which extracts columns of genes from supplementary tables. Genes are given as human symbols even where the study used another organism, and not in the table's order.

Genes (13): ABCC9 CAPN3 CSRP3 FKTN LDB3 LMNA MYOT PLN PSEN1 TCAP TNNT2 TTN VCL
Column: v1.xml-Table_1-LOCUS

Genes (19): ABCC9 ACTC1 CSRP3 DES DMD LMNA MYBPC3 MYH7 MYPN PLN PSEN1 SGCD TCAP TNNC1 TNNI3 TNNT2 TPM1 TTN VCL
Column: v1.xml-Table_1-GeneSymbol

Genes (7): DSC2 DSG2 DSP JUP PKP2 RYR2 TMEM43
Column: v1.xml-Table_2-Gene

Paper: PMC3065294
